Paper: PMC12337709 (part 9 of 9)
Gene lists read by software from the paper's tables and supplementary files (Rummagene). Names were converted to human gene symbols, whatever the organism studied; row order is not kept.

Column: mmc3.xlsx-Wild-type_vs_RAG1_KO_NK_cells-Unnamed_1
Genes (1031): ABCB1, ABCC1, ABCG1, ABTB3, ACTB, ACTG1, ACTN1, ACTR2, ACTR3, ADAM10, ADCY7, ADD1, ADD3, ADIPOR2, ADK, ADNP, ADSS2, AEBP2, AFF2, AFF4, AKAP13, AKAP9, ALDOC, ANKRD10, ANKRD11, ANKRD12, ANKRD17, ANKRD44, ANO5, ANP32B, ANTXR2, AP3B1, APBB1IP, ARAP2, ARB2A, ARF6, ARFGEF1, ARGLU1, ARHGAP10, ARHGAP15, ARHGAP29, ARHGAP6, ARHGDIA, ARHGDIB, ARHGEF3, ARHGEF6, ARID1B, ARID2, ARID4A, ARID4B, ARID5B, ARL15, ARL6, ARPC1B, ARPC2, ARPC3, ARPC4, ARPC5, ARRDC3, ASAP1, ASCC3, ASPH, ASPM, ASXL2, ATAD2B, ATF4, ATF7IP, ATP10A, ATP1B1, ATP2A2, ATP2B1, ATP5F1B, ATP5F1D, ATP5F1E, ATP5MC3, ATP5MG, ATP5MJ, ATP5PB, ATP6V0C, ATRN, ATRX, ATXN3, B2M, B3GNT2, BABAM2, BACH2, BAG3, BASP1, BATF, BAZ1A, BAZ1B, BBX, BCAS3, BCAT1, BCL11B, BCL2, BCR, BHLHE40, BICD2, BIRC2, BIRC6, BLK, BMP2K, BNC2, BOD1L1, BPTF, BRAF, BRD1, BRD2, BRSK1, BTBD9, BTG1, BTG2, BZW2, C1QBP, CA2, CALM1, CALM2, CALR, CAMK1D, CAMK2D, CANX, CAPRIN1, CAPZA1, CAPZA2, CAPZB, CARD11, CARMIL1, CASK, CBFB, CBLB, CBX3, CCAR1, CCDC88C, CCL17, CCL20, CCL26, CCL4, CCND3, CCNL1, CCNY, CCT3, CCT5, CCT6A, CD247, CD28, CD3D, CD3E, CD44, CD47, CD48, CD63, CD74, CD82, CDC42, CDC42SE2, CDC73, CDK13, CDK14, CDK17, CDK5RAP2, CDK6, CDKAL1, CDKN1B, CDV3, CELF2, CENPE, CENPF, CEP85L, CERT1, CHCHD10, CHCHD2, CHD2, CHD4, CHD7, CKS1B, CLASP2, CLINT1, CLNK, CMIP, CNOT1, CNOT2, CNTRL, COG5, CORO1C, COTL1, COX17, COX4I1, COX5A, COX5B, COX6A1, COX6C, COX7B, COX7C, CREBBP, CREM, CRIP1, CRY1, CSNK1A1, CSNK1D, CSNK2A2, CSRNP1, CST3, CTBP1, CTDP1, CTDSPL, CTSC, CUL3, CUX1, CYRIA, CYRIB, DAPK1, DARS1, DAZAP1, DCAF6, DDRGK1, DDX17, DDX3X, DDX46, DDX5, DDX6, DEF6, DEK, DENND1A, DENND1B, DGKD, DGKH, DIAPH2, DIP2B, DNAJA1, DNAJA4, DNAJB1, DNAJB4, DNAJB6, DNAJC1, DNMT3A, DOCK2, DOCK8, DPF3, DPYD, DST, DSTN, DUSP1, DUSP10, DUSP16, DYNC1H1, DYRK1A, EDF1, EEF1A1, EEF1B2, EEF1D, EEF1G, EEF2, EGLN1, EGR3, EHD3, EHMT1, EIF1, EIF2AK3, EIF2S2, EIF3A, EIF3E, EIF3H, EIF3J, EIF3K, EIF3M, EIF4A2, EIF4EBP3, EIF4G2, EIF4G3, EIF5, EIF5A2, EIF5B, ELF1, ELL, ELMO1, EML4, ENO1, EP300, EPB41L2, EPN2, EPSTI1, ERBIN, ERH, ERN1, ERO1B, ESRRG, ESYT1, ETNK1, ETS1, ETS2, ETV6, EVL, EXOC2, EXOC4, EXOC6, EXT1, EZH2, EZR, FAM107B, FAM120A, FAM53A, FANCD2, FBRSL1, FBXO11, FCER1G, FGD4, FKBP1A, FKBP4, FKBP5, FLI1, FLNB, FNBP1, FNDC3A, FOS, FOSL2, FOXG1, FOXK2, FOXN3, FOXO1, FOXP1, FRYL, FSTL1, FTH1, FUBP1, FYB1, FYN, GAB3, GAK, GALNT1, GALNT2, GAPDH, GATA3, GBE1, GIGYF2, GLCCI1, GLIPR2, GLS2, GMDS, GNA13, GNAI1, GNAI2, GNAL, GNAS, GNB1, GNB4, GNG5, GNLY, GOLGA4, GPHN, GPR183, GPR65, GPX1, GRB2, GRK4, GZMA, H1-10, H2AZ1, H3-3B, H3-5, HBA1, HDAC4, HDAC9, HDGF, HECTD1, HERC1, HERC2, HEXIM1, HIF1A, HIPK3, HIVEP1, HK2, HLCS, HMGB1, HMGB2, HMGCR, HMGN4, HMGN5, HNRNPA1, HNRNPA2B1, HNRNPA3, HNRNPAB, HNRNPDL, HNRNPH1, HNRNPH3, HNRNPM, HNRNPR, HNRNPU, HPCAL1, HS6ST2, HSP90AA1, HSP90B1, HSPA2, HSPA4L, HSPA5, HSPA8, HSPB9, HSPD1, HSPE1, HSPH1, ICOS, ID2, ID3, IFI30, IFI6, IFIT5, IFITM5, IFNGR1, IGF2BP3, IGLL1, IKZF1, IKZF2, IL17F, IL18, IL18R1, IL20RA, IL22, IL2RA, IL2RB, IL2RG, IL7R, IMMP2L, INPP4A, INPP4B, INPP5A, INPP5D, IPCEF1, IPO7, IQGAP2, IQGAP3, IRF1, IRF2, ITCH, ITGA4, ITGAV, ITGB1, ITM2A, ITPR1, ITPR2, ITSN2, JAK1, JAK2, JARID2, JMJD1C, JPT1, JUN, JUND, KAT6B, KCNQ1, KCNQ5, KDM4B, KDM4C, KDM7A, KIAA1671, KIF13A, KLC1, KLF12, KLF13, KLF2, KLF6, KMT2C, KMT2E, KPNA4, KPNB1, LAPTM5, LASP1, LBH, LBR, LCP1, LCP2, LDHA, LDHB, LDLRAD4, LEF1, LEMD3, LMNB2, LPIN2, LPP, LRBA, LRPPRC, LRRFIP1, LUC7L2, LUC7L3, LY6E, LY75, LYN, MACF1, MAD1L1, MADD, MAF, MAMLD1, MAN1A1, MAP3K1, MAP3K5, MAP3K7, MAP7D3, MAPK3, MAPRE2, MARK3, MATR3, MBNL1, MBNL3, MBOAT1, MBP, MCL1, MCTP1, MCTP2, MED13L, MEF2A, MGAT4A, MGAT5, MIF, MLLT10, MMD, MOB2, MRPL57, MRPS21, MSN, MT-ATP6, MT-CO1, MT-CO2, MT-CO3, MT-CYB, MT-ND1, MT-ND2, MT-ND3, MT-ND4, MT-ND5, MT-ND6, MTPN, MTSS1, MYCBP2, MYH9, MYL12A, MYL6, MYO18B, MYO9B, NACA, NAP1L1, NAV3, NCK1, NCOA2, NCOA3, NCOR2, NDE1, NDFIP2, NDUFB2, NEDD9, NEK6, NFATC1, NFATC3, NFKB1, NFKBIA, NIBAN1, NME2, NMRK2, NOP58, NPAS3, NPM1, NR3C2, NR4A3, NRIP1, NRK, NRP1, NSA2, NUAK1, NUCB2, NUCKS1, NUCLEOLIN, NUDT16L1, NUSAP1, OASL, OAZ1, OGT, OSBPL1A, OSBPL3, OSBPL8, P2RY8, PA2G4, PABPC1, PACSIN2, PAG1, PAK2, PAN3, PAPOLB, PARP1, PARP8, PCF11, PCMTD1, PCNA, PCNT, PCNX1, PDE3A, PDE3B, PDE4D, PDE7A, PDE7B, PDIA3, PDPK1, PDS5B, PDSS2, PDZD8, PELI3, PFKP, PHACTR2, PHF14, PHF20L1, PHF21A, PHF3, PHIP, PHTF2, PIAS1, PICALM, PIK3C2A, PIK3R1, PIP4K2A, PITPNA, PKLR, PKN2, PLCG2, PLCL2, PLEKHO2, PNISR, PNN, PNRC1, PNRC2, POLA1, POLD4, POU2F1, PPFIBP1, PPIA, PPIB, PPIG, PPM1H, PPP1CB, PPP1R12A, PPP2R5C, PPP3CA, PPP3R1, PRDX1, PRELID1, PREX1, PRKACB, PRKAR1A, PRKAR2A, PRKCE, PRKCH, PRKCQ, PRKD1, PRKN, PRKX, PRP4K, PRR5, PRRC2C, PSAP, PSIP1, PSMA7, PSPC1, PSTPIP1, PTBP1, PTEN, PTGER4, PTGES3, PTMA, PTPN1, PTPN12, PTPN2, PTPN22, PTPN6, PTPRC, PUM1, PUM2, QKI, QTMAN, RAB1B, RAB27A, RAB2A, RAB8B, RABGAP1L, RAC2, RACK1, RAD51B, RALBP1, RAN, RAP1A, RAP1GDS1, RAPGEF2, RAPGEF6, RASA2, RASA3, RASAL2, RASGEF1A, RASGRP1, RB1, RB1CC1, RBBP6, RBM10, RBM23, RBM25, RBM26, RBM33, RBMS1, RBMXL1, RBPJ, RC3H1, RCSD1, RDX, REL, REV3L, RFTN1, RGS1, RHOA, RIN3, RIPOR2, RNF130, RNF19A, RNF213, RNGTT, ROCK1, ROCK2, ROMO1, RORA, RPL10A, RPL11, RPL12, RPL13, RPL14, RPL15, RPL17, RPL18A, RPL19, RPL21, RPL22, RPL22L1, RPL23, RPL24, RPL26L1, RPL27, RPL27A, RPL29, RPL3, RPL30, RPL31, RPL32, RPL34, RPL35, RPL35A, RPL36, RPL36AL, RPL37, RPL37A, RPL38, RPL39L, RPL4, RPL5, RPL6, RPL7, RPL7A, RPL8, RPL9, RPLP0, RPLP1, RPLP2, RPS10, RPS11, RPS12, RPS13, RPS14, RPS15, RPS15A, RPS16, RPS17, RPS2, RPS20, RPS21, RPS23, RPS24, RPS26, RPS27A, RPS28, RPS29, RPS3, RPS3A, RPS4Y1, RPS6, RPS6KA2, RPS6KA3, RPS6KA5, RPS7, RPS8, RPSA2, RRAS, RSBN1L, RSRC2, RSRP1, RUNX1, RUNX2, RUNX3, RYBP, S1PR1, SAMSN1, SAT1, SATB1, SCAF11, SCIN, SDK1, SEC61B, SEC61G, SEMA3C, SEPTIN6, SEPTIN7, SEPTIN9, SERBP1, SERF1B, SERF2, SERP1, SET, SETBP1, SF3B1, SFPQ, SGMS1, SH2D1A, SH3BGRL, SH3BGRL3, SH3KBP1, SKAP1, SKAP2, SLA, SLC12A4, SLC25A3, SLC25A6, SLC2A14, SLC37A4, SLC38A1, SLC38A2, SLC38A6, SLC4A7, SLC6A6, SLC9A7, SLC9A9, SLK, SMAD2, SMAD3, SMAP1, SMARCA2, SMC2, SMC4, SMCHD1, SNRK, SNRPD1, SNRPD3, SNRPE, SNRPF, SNTB1, SNX17, SON, SPCS3, SPEN, SPRY2, SPTAN1, SPTBN1, SPTY2D1, SREK1, SRGN, SRPK2, SRRM1, SRSF1, SRSF3, SSBP3, ST6GAL1, ST8SIA1, ST8SIA4, STAG1, STAG2, STAT1, STAT4, STIM2, STK10, STK17B, STK26, STK3, STK38L, STMN1, STOM, STRN3, STXBP5, SUDS3, SUMO2, SUPT3H, SUSD6, SVBP, SYT14, SYTL1, SYTL3, TAF3, TAGAP, TAOK3, TAPBP, TARP, TASOR, TAX1BP1, TBC1D5, TBL1X, TBL1XR1, TCERG1, TCF12, TCF20, TCF7, TDRD3, TEC, TENT5A, TET1, TET2, TFDP2, TGFBR2, THEMIS, THOC2, THRAP3, THYN1, TLE4, TMED10, TMEM123, TMEM131, TMEM131L, TMEM135, TMPO, TMSB15B, TMSB4X, TNFAIP3, TNFRSF18, TNFSF11, TNFSF13B, TNIK, TNRC6B, TNRC6C, TOMM20, TOMM7, TOP1, TOP2A, TOP2B, TOX, TOX2, TPI1, TPM3, TPR, TPT1, TPX2, TRA2A, TRA2B, TRAF3, TRAPPC9, TRAT1, TRERF1, TRIO, TRIP12, TRPS1, TSC22D4, TSHZ2, TSNARE1, TSPAN4, TSPAN5, TTC7A, TTYH3, TUBB4B, TUT4, TXN, U2SURP, UBA52, UBAC2, UBASH3A, UBB, UBE2H, UBE3C, UHRF1, UPF2, UQCR10, UQCRHL, URM1, USP15, USP25, USP34, USP9Y, UST, UTRN, VAPB, VAV3, VCL, VDAC2, VGLL4, VIM, VMP1, VPS13B, VPS26A, VRK2, VTI1A, WAPL, WDR1, WIPF1, WNK1, WTAP, WWOX, WWP1, XCL1, XPO1, XYLT1, YBX1, YBX3, YTHDC1, YWHAB, YWHAE, YWHAQ, YWHAZ, ZBTB38, ZBTB46, ZC3H12D, ZC3H13, ZC3H15, ZEB1, ZEB2, ZFAND3, ZFP36L1, ZMIZ1, ZMYND11, ZMYND8, ZNF217, ZNF407, ZNF593, ZNF706, ZNFX1, ZNRF2, ZYX
